Source: Rummagene, which extracts columns of genes from supplementary tables. Genes are given as human symbols even where the study used another organism, and not in the table's order.

Genes (13): GAPDH HDAC1 HDAC10 HDAC11 HDAC2 HDAC3 HDAC4 HDAC5 HDAC6 HDAC7 HDAC8 HDAC9 KDM6B
Column: Table_2.docx-0-Target
Caption: Sequences of primer and probe (Probelibrary, Roche, Woerden, the Netherlands) combinations are listed in **Supplementary Table 2**  Click here for additional data file

Paper: PMC8645606
